Paper: PMC5899939
Gene lists read by software from the paper's tables and supplementary files (Rummagene). Names were converted to human gene symbols, whatever the organism studied; row order is not kept.

Column: v1.xml-Table_1-Gene_Symbol
Genes (50): ARHGAP11A, BCAS2, BCAT1, C9orf40, CACYBP, CEP72, CKAP2L, COPS3, CSAG1, DDX5, DEK, DONSON, EEIG2, FAM216A, GNL2, GTSE1, IGF2BP1, IGF2BP3, ITGB3BP, LYPD1, MRGBP, MTA1, NASP, NME1, NREP, NUP205, PAICS, PBK, PLS1, POLA2, POLD3, PRELID3B, PUS7, QSER1, RAD51AP1, RBBP8, SFXN1, SMS, SNRPB, SPAG5, SRM, TADA1, TBCB, TEDC2, TPRKB, TRIP13, TROAP, UHRF1, XRCC6, YWHAQ
